Gene lists read by software from the paper's tables and supplementary files (Rummagene). Names were converted to human gene symbols, whatever the organism studied; row order is not kept.

Genes (12): PDE6B, CDHR1, SLC7A14, RP1L1, ADGRV1, ABCA4, RP1, MYO7A, USH2A, EYS, POC1B, TULP1
Column: 12920_2021_874_MOESM2_ESM.xlsx-Sheet1-Unnamed_4
Caption: with AR IRD that was compatible with known phenotypes or inheritance patterns (Additional file **2**)  Additional file 2. Table S2: Possible causative variants in 30 of 168 Korean inherited retinal degeneration probands

Genes (35): CRX, REEP6, TTLL5, EYS, BEST1, RDH12, NMNAT1, MYO7A, NRL, PRPH2, RP1, PRPF8, CHM, RP2, RHO, CNGA1, TOPORS, RPGR, IMPDH1, PCARE, GNAT1, ABCA4, CACNA1F, POC1B, RP1L1, TULP1, PDE6B, AHI1, GUCY2D, CDHR1, PDE6A, SNRNP200, CYP4V2, BBS2, USH2A
Column: 12920_2021_874_MOESM1_ESM.xlsx-Sheet1-Unnamed_6
Caption: We identified disease-causing variants in 86 (5**1**)  Additional file 1. Table S1: Causative variants identified in 86 of 168 Korean inherited retinal degeneration probands

Paper: PMC7945660
